Gene lists read by software from the paper's tables and supplementary files (Rummagene). Names were converted to human gene symbols, whatever the organism studied; row order is not kept.

Genes (34): SHBG, ADIPOQ, FGA, HSPA1B, IL18, IGFBP3, TNFRSF1A, VCAM1, DPP4, CD14, HP, AHSG, FASLG, EGF, RETN, IGFBP1, HGF, ENG, CCL2, AGER, LEP, CRP, GPT, ANG, FTH1, C3, SERPINE1, IL2RA, IGFBP2, TIMP2, FAS, APOE, VWF, ACE
Column: v1.xml-Table_2-Symbol

Paper: PMC4274783
